Source: Rummagene, which extracts columns of genes from supplementary tables. Genes are given as human symbols even where the study used another organism, and not in the table's order.

Genes (8): CDA, CMPK1, DCK, NT5C3A, NT5C3B, SLC28A1, SLC28A2, SLC29A1
Column: v1.xml-TABLE_IV-mRNA_gene_expression_variation

Paper: PMC3894829
